Gene lists read by software from the paper's tables and supplementary files (Rummagene). Names were converted to human gene symbols, whatever the organism studied; row order is not kept.

Genes (8): IL1R1, IL22, IL7R, KIT, RORC, TNFRSF11A, TNFSF11, TNFSF4
Column: fimmu-03-00344.nxml--Representative_genes
Caption: cNK cell subsets present in the gut, we performed genome-wide expression profiling of sorted CD56−CD**1**  Example of genes upregulated at least twofold in the reciprocal comparison between CD56−CD117brightCD127bright and CD56+CD117−CD127− cellsGNLYGZMAIFNGGZMKCCL4EOMESGZMHCCL5

Genes (8): CCL4, CCL5, EOMES, GNLY, GZMA, GZMH, GZMK, IFNG
Column: fimmu-03-00344.nxml--Representative_genes_1

Paper: PMC3501723
